Gene lists read by software from the paper's tables and supplementary files (Rummagene). Names were converted to human gene symbols, whatever the organism studied; row order is not kept.

Genes (49): ZNF792 CELF2 DUSP10 SNX16 S1PR1 PTPRC RCBTB2 CKLF SEPTIN1 RNF182 SLC14A1 RASAL3 TGFBR1 GZMA UBASH3B OSBPL3 MAP3K8 NETO1 SVOPL PDE3B OPTN CD28 STK17B PYM1 RBMS1 BIN2 TBC1D10A CD226 GIMAP4 SLC39A11 TRIB2 DOCK10 TTC39B ST3GAL1 ARL4C PALM2AKAP2 MBD5 KRT2 PLCL2 APBA2 FLT1 CCDC15 WIPI1 REEP5 CD96 HCST LCP2 KRT1 HHIP
Column: NIHMS835124-supplement-8.xlsx-Table_S1-Supplementary_Table_1
Caption: The interactions were visualized on the WashU Genome Browser.38 Selected genes were included in **Supplementary Table 1**

Paper: PMC5529293
